Gene lists read by software from the paper's tables and supplementary files (Rummagene). Names were converted to human gene symbols, whatever the organism studied; row order is not kept.

Genes (6): ERCC1, UMPS, DHFR, MTHFR, EGFR, DPYD
Column: 6604211a.nxml--Unnamed_0
Caption: expression levels of DHFR and EGFR were significantly associated with the time to progression (**Table 6**)  Univariate analyses of time to progression in patients with advanced gastric cancer treated with S-1 monotherapy or cisplatin-based regimens as first-line chemotherapy: correlation with mRNA expression levelsFactorTSDPDTPOPRTDHFRMTHFRERCC1EGFRVEGF-A

Paper: PMC2259181
